Paper: PMC8897886
Gene lists read by software from the paper's tables and supplementary files (Rummagene). Names were converted to human gene symbols, whatever the organism studied; row order is not kept.

Column: 12859_2022_4606_MOESM1_ESM.docx-1-Gene
Caption: Figure **1**  Additional file 1: User manual. Tutorial and use examples of DrGA
Genes (9): AKT1, PIK3R1, MAP2K4, PTEN, MAP3K1, SMAD4, TBX3, KMT2C, KRAS

Column: 12859_2022_4606_MOESM1_ESM.docx-2-Gene
Caption: Figure **1**  Additional file 1: User manual. Tutorial and use examples of DrGA
Genes (10): MAP2K4, GATA3, RUNX1, MAP3K1, TBX3, SMAD4, NF1, PTEN, ARID1A, SF3B1
